Paper: PMC7367644
Gene lists read by software from the paper's tables and supplementary files (Rummagene). Names were converted to human gene symbols, whatever the organism studied; row order is not kept.

Column: CAM4-9-5185-s005.xlsx-Sheet1-Supplementary_Table_5_Genes_significantly_modulated_by_BI-D1870_treatment_those_are_involved_in_interleukin-2-STAT5_signaling_pathway_in_MCL_cell_lines
Caption: of BCR pathway, such as IKZF2, CD79B, and POU2F1 (Table 3; Figure 5D; Table **S5**)  Table S5  Click here for additional data file
Genes (57): ADAM19 ARL4A BCL2L1 CCNE1 CCR4 CD44 CD48 CD79B CD83 CD86 CDC6 CISH CKAP4 CSF1 CTSZ DCPS FLT3LG FURIN GABARAPL1 GPR65 HK2 IKZF2 IKZF4 IL10RA IL2RA IL4R LCLAT1 LRIG1 LRRC8C MYC MYO1C NRP1 P2RX4 PALM2AKAP2 PDCD2L PLEC PLPP1 PLSCR1 PNP POU2F1 RHOH RNH1 RRAGD SLC29A2 SLC2A3 SLC39A8 SMPDL3A SNX9 SOCS2 ST3GAL4 SYT11 TLR7 TNFRSF21 TNFSF10 TTC39B UCK2 UMPS

Column: CAM4-9-5185-s005.xlsx-Sheet1-Unnamed_3
Caption: of BCR pathway, such as IKZF2, CD79B, and POU2F1 (Table 3; Figure 5D; Table **S5**)  Table S5  Click here for additional data file
Genes (67): ADAM19 AHNAK AHR ALCAM BATF BATF3 BCL2 BCL2L1 BMP2 CAPG CCND2 CD79B CD83 CD86 CISH COL6A1 CSF2 CST7 CTLA4 DCPS ETV4 FLT3LG GABARAPL1 GSTO1 HIPK2 HK2 ICOS IKZF2 IKZF4 IL18R1 IL1R2 IL2RB IL33R IRF8 ITGA6 ITGAV LRRC8C MYC NRP1 NT5E PALM2AKAP2 PDCD2L PENK PLAGL1 PLSCR1 PNP POU2F1 PRKCH PTCH1 RABGAP1L RHOH RRAGD S100A1 SCN9A SLC29A2 SLC2A3 SLC39A8 SMPDL3A SNX9 SOCS2 SPRED2 SPRY4 TIAM1 TLR7 TNFRSF21 TNFSF11 UCK2

Column: CAM4-9-5185-s003.docx-0-Gene
Caption: RNeasy Mini Kit (Qiagen). Primers were purchased from Hokkaido Systems Science Co., Ltd. (Table **S3**)  Table S3  Click here for additional data file
Genes (9): ACTB BCL2 BCL2L1 BLNK CD79B IKZF1 PAX5 RPS6KA3 TNFRSF17
